Paper: PMC7041704 (part 1 of 2)
Gene lists read by software from the paper's tables and supplementary files (Rummagene). Names were converted to human gene symbols, whatever the organism studied; row order is not kept.

Column: JEM_20180649_TableS1.xlsx-shared_LPS_induced_genes-Unnamed_6
Caption: in WT Mφs, and these remained unchanged in IL-10RB−/− Mφs (Fig. 4 B and **Table S3**)  Click here for additional data file
Genes (1035): A4GALT, ABCA10, ABCA6, ABCC1, ABI1, ABL2, ABTB2, ACHE, ACOD1, ACSL1, ACSL4, ACSL5, ACTR3, ACVR2A, ADA, ADAM11, ADAM17, ADAMTS14, ADAMTS9, ADAP1, ADAR, ADGRB1, ADGRE2, ADGRE3, ADM, ADORA2A, ADPRH, ADPRS, AFAP1L2, AFDN, AGAP6, AHR, AICDA, AIFM2, AK4, AKIRIN2, ALAS1, ALCAM, ALPK2, AMER2, AMIGO2, AMPD3, ANGPTL4, ANGPTL7, ANKRD22, ANKRD33B, ANO9, ANPEP, ANXA5, AP5B1, APOBEC3A, APOL2, APOL3, APOL6, AQP9, ARAP2, ARFGAP3, ARG2, ARHGAP20, ARHGAP31, ARL5B, ARL8B, ARRDC3, ASTL, ATF3, ATF5, ATP13A3, ATP2B1, ATP2C1, AZIN1, B3GALT2, B4GALT1, B4GALT5, BACH1, BATF2, BAZ1A, BCL2, BCL2A1, BCL2L14, BCL3, BCL6, BDKRB1, BHLHE40, BHLHE41, BID, BIRC2, BIRC3, BLZF1, BMAL2, BMP2, BMP6, BNIP3, BPGM, BSPRY, BTG1, BTG2, BTG3, BTN2A1, BTN2A2, C11orf96, C16orf46, C17orf67, C1QTNF1, C1orf122, C1orf21, C22orf42, C2CD4D, C6orf58, C9orf72, CA2, CALM1, CAMK2A, CARMIL3, CASP1, CASP4, CASP5, CASP7, CASZ1, CCDC85A, CCL1, CCL19, CCL2, CCL20, CCL23, CCL24, CCL3, CCL3L3, CCL4, CCL4L2, CCL5, CCL7, CCL8, CCM2L, CCNA1, CCNJ, CCNL1, CCR5, CCR7, CCRL2, CD274, CD34, CD38, CD40, CD44, CD48, CD55, CD58, CD69, CD70, CD80, CD82, CD83, CDC42EP2, CDC42SE1, CDC42SE2, CDCA4, CEBPB, CEP135, CFAP161, CFAP46, CFAP91, CFLAR, CFP, CFTR, CGAS, CH25H, CHI3L2, CHMP4B, CHST15, CHST2, CHST7, CISH, CITED4, CKB, CLDN1, CLDN16, CLEC17A, CLEC2D, CLEC4D, CLEC4E, CLEC5A, CLEC6A, CMPK2, CMTM6, COL2A1, COX17, COXFA4L3, CPAMD8, CPEB2, CPEB4, CPM, CRACD, CRIM1, CRLF2, CRTC2, CSF1, CSF2RA, CSRNP1, CSTB, CX3CL1, CXCL1, CXCL10, CXCL11, CXCL16, CXCL2, CXCL3, CXCL5, CXCL6, CXCL8, CXCL9, CXCR5, CYB5R2, CYLD, CYP19A1, CYP27A1, CYP27B1, CYP3A5, CYP3A7, DAPP1, DAZL, DCLK3, DCP1A, DCUN1D3, DDIT4, DDX21, DDX3Y, DDX59, DDX60, DDX60L, DEFB4A, DENND5A, DESI1, DGAT2, DGKH, DHX58, DLD, DNAAF1, DNAJA1, DNAJA4, DNAJB5, DNAJB6, DNAJB9, DNER, DOCK4, DOT1L, DRAM1, DRD4, DSE, DTX2, DTX3L, DTX4, DUSP1, DUSP2, DUSP5, DUSP6, DUSP8, EAF1, EBI3, EDEM1, EDN1, EFNA1, EGLN3, EHD1, EIF1B, EIF2AK2, EIF5, ELK1, ELOA, ELOVL7, EMP3, EPB41L3, EPOP, EPSTI1, ERC2, EREG, ERN1, ESM1, ETS1, ETS2, ETV3, ETV3L, ETV7, EXOC3L1, EXOC3L4, EYA3, EZH2, FABP5, FAM186B, FAM241A, FBRS, FBXO6, FCAR, FDCSP, FDX1, FERMT3, FEZ1, FFAR2, FFAR3, FGF2, FGR, FICD, FJX1, FLT1, FMNL3, FNDC3B, FOSL2, FOXF1, FOXN2, FPR1, FPR2, FRMD7, FSD1L, FTH1, FUT4, G0S2, GADD45G, GALNT4, GBE1, GBP1, GBP2, GBP4, GCH1, GCKR, GFPT2, GJB2, GJB3, GK, GMPR, GNA12, GNG2, GP1BA, GPAT3, GPD2, GPR132, GPR137B, GPR141, GPR157, GPR158, GPR18, GPR31, GPR37L1, GPR42, GPR68, GPR84, GRAMD1A, GRAMD2B, GRB14, GRINA, GSAP, GSDME, GTF2B, GTPBP2, GUCY1A2, HAS1, HAS3, HBEGF, HCAR2, HCAR3, HCK, HDAC9, HDGF, HDX, HELZ2, HERC5, HERC6, HES4, HESX1, HEY1, HGD, HHLA2, HIC1, HIPK2, HIVEP1, HIVEP2, HIVEP3, HK2, HLA-DQA2, HLA-DRA, HLA-F, HLX, HMSD, HPN, HS3ST3B1, HSD11B1, HSH2D, HUNK, ICAM1, ICAM4, IDO1, IDO2, IER3, IER5, IFI27, IFI35, IFI44, IFI44L, IFI6, IFIH1, IFIT1, IFIT2, IFIT3, IFIT5, IFNAR2, IFNB1, IFNGR2, IFNLR1, IGSF6, IGSF8, IKBKE, IKZF1, IL10, IL10RA, IL12B, IL12RB2, IL15, IL15RA, IL17C, IL18R1, IL19, IL1A, IL1B, IL1R2, IL1RAP, IL1RN, IL24, IL27, IL2RA, IL2RG, IL32, IL33, IL34, IL36G, IL36RN, IL3RA, IL4I1, IL6, IL7, IL7R, INAVA, INSIG1, INSIG2, IRAK2, IRAK3, IRF1, IRF6, IRF7, IRF9, IRGQ, ISG15, ISG20, ITGA1, ITGA2, ITGB3, ITGB8, IVNS1ABP, JAG1, JAKMIP2, JUNB, KANK1, KBTBD8, KCNA3, KCNE5, KCNJ10, KCNJ15, KCNJ2, KCNN3, KCNQ3, KCNQ4, KCNRG, KDM6B, KDM7A, KIAA0040, KLF6, KLF9, KLHL5, KMO, KREMEN2, KYNU, L3MBTL4, LACC1, LAD1, LAMB3, LAMC2, LAMP3, LAP3, LCP1, LDLRAD3, LFNG, LGALS3, LIF, LIG4, LILRA5, LILRB1, LILRB2, LILRB4, LIPG, LITAF, LOC102723996, LONRF1, LPAR1, LPL, LPXN, LRFN5, LRIG1, LRP12, LSMEM1, LSS, LTA, LTB, LYN, LYRM4, MACC1, MAFB, MAFF, MAFG, MAFK, MAML2, MAMLD1, MANEAL, MAOA, MAP1LC3A, MAP2K1, MAP2K3, MAP3K5, MAP3K8, MAP7, MAPK10, MARCKS, MAS1, MATK, MB21D2, MCL1, MCOLN2, MCOLN3, MCTP1, MED13, MEFV, MEGF9, MEI1, METRNL, METTL1, MFSD2A, MGAM, MGAM2, MGLL, MLLT6, MMP1, MMP10, MMP12, MMP13, MMP14, MMP19, MMP7, MMP8, MPHOSPH6, MREG, MRGPRX3, MRPS24, MSANTD3, MSC, MT2A, MTF1, MTHFD2L, MTRR, MX1, MX2, MXD1, MYBPC3, MYBPH, MYD88, MYO10, MYO1B, MYO1E, MYO1G, N4BP1, N4BP3, NAB1, NABP1, NAMPT, NAV3, NBEAL2, NBN, NBPF19, NCCRP1, NCF1, NCF2, NCOA7, NCR3LG1, NDP, NDUFV2, NEDD4L, NEDD9, NEU4, NEURL3, NFAT5, NFE2L2, NFE2L3, NFKB1, NFKB2, NFKBIA, NFKBIB, NFKBID, NFKBIE, NFKBIZ, NIBAN1, NIM1K, NIPAL4, NKX3-1, NLRP3, NMI, NMNAT3, NOCT, NPAS2, NR1H3, NR3C1, NR4A3, NRCAM, NRIP3, NSMAF, NTN1, NUAK2, NUMB, NUP58, NWD2, NXF1, OAS1, OAS2, OAS3, OASL, OCSTAMP, OGFR, OGFRL1, OLIG1, OLIG2, OLR1, OPN3, OPTN, ORMDL2, OSBPL8, OSGIN1, OSGIN2, OTUD1, OTUD4, P2RX4, P2RX7, P3H2, PAG1, PANX1, PARP10, PARP12, PARP14, PARP9, PARVB, PAX5, PBX4, PCGF5, PCSK6, PDE10A, PDE4B, PDE4DIP, PDGFA, PDGFB, PDGFRL, PDSS1, PEA15, PELI1, PENK, PF4, PFKFB3, PGLYRP2, PHACTR2, PHF11, PHLDA1, PI4K2B, PID1, PIGR, PIK3AP1, PIK3R5, PIM1, PIM2, PIM3, PIR, PKD1L1, PLA1A, PLA2G4A, PLA2G4E, PLA2G7, PLAGL2, PLAUR, PLCL1, PLEK, PLEKHM3, PLK3, PLLP, PLSCR1, PMAIP1, PML, PNP, PNPLA1, PNPT1, PNRC1, POPDC2, POU2F2, PPARD, PPBP, PPIF, PPP1R15A, PPP3CC, PPP4R2, PPP4R4, PRDM1, PRDM8, PRELID3B, PRKCH, PRLR, PSEN1, PSMA3, PSMA6, PSME2, PSTPIP2, PTAFR, PTGER2, PTGER4, PTGES, PTGIR, PTGS2, PTPN1, PTPN12, PTPN7, PTPRC, PTPRE, PTPRJ, PTPRK, PTX3, QPCT, QTMAN, RAB33A, RAB39A, RAB5A, RAB8B, RAC2, RALGAPA2, RAP1B, RAP2C, RAPGEF2, RARRES1, RASGEF1B, RASGRP1, RASL11A, RASSF5, RBM47, RDX, REL, RELA, RELB, RETREG1, RFFL, RFTN1, RGL1, RGS16, RHBDF2, RHCG, RHOF, RHOQ, RIGI, RILPL2, RIPK2, RIT1, RND1, RND3, RNF144B, RNF145, RNF19B, RNF207, RNF24, RORA, ROS1, RP2, RPA4, RPGR, RRAD, RSAD2, RSPO3, RTN4RL2, RTP4, RUMY1, RUNX1, RXFP1, S100A12, S100A3, S100A9, S1PR3, SAMD14, SAMD8, SAMD9, SAMD9L, SAMSN1, SAMTOR, SASH1, SAV1, SCARF1, SCN1B, SDC4, SDCBP, SEC22B, SELE, SELENOK, SELENOS, SERPINA1, SERPINA9, SERPINB2, SERPINB8, SERPINB9, SERPIND1, SGPP2, SGSM1, SGTB, SH3BP5, SHFL, SHISAL1, SIK3, SINHCAF, SKIL, SLAMF1, SLAMF7, SLC11A2, SLC16A3, SLC16A6, SLC18A2, SLC19A2, SLC1A2, SLC1A3, SLC22A1, SLC22A2, SLC25A13, SLC25A28, SLC25A33, SLC25A37, SLC28A3, SLC2A6, SLC35F5, SLC35G1, SLC39A14, SLC39A8, SLC41A2, SLC43A2, SLC43A3, SLC7A11, SLC7A2, SLC7A7, SLC8A3, SLC9A8, SLCO3A1, SLCO4A1, SLCO5A1, SLFN5, SNX10, SNX9, SOCS1, SOCS3, SOX17, SOX2, SOX7, SP100, SPAG1, SPAG9, SPATC1, SPI1, SPRED2, SPSB1, SQOR, SRC, SRGN, SRXN1, SSTR2, ST3GAL2, STAP2, STARD4, STAT1, STAT2, STAT4, STAT5A, STC1, STEAP1B, STEAP4, STK17A, STK26, STK40, STX11, SUSD6, SYN1, SYNGR3, TAF13, TAF4B, TAGAP, TALDO1, TANK, TAOK3, TAP1, TAP2, TAPBP, TBC1D30, TBC1D8, TBC1D9, TBK1, TBX20, TBX3, TCAF2, TCF4, TCIM, TDRD7, TET2, TFEC, TFPI2, TGFA, TGM1, THBS1, TICAM1, TIFA, TIFAB, TIMM23B, TLE1, TLNRD1, TLR2, TM4SF1, TMED7-TICAM2, TMEM106A, TMEM138, TMEM171, TMEM217, TMEM52B, TMOD1, TNF, TNFAIP2, TNFAIP3, TNFAIP6, TNFAIP8, TNFRSF10A, TNFRSF18, TNFRSF4, TNFRSF9, TNFSF10, TNFSF13B, TNFSF15, TNFSF18, TNFSF9, TNIK, TNIP1, TNIP2, TNIP3, TNS4, TOR1B, TP53BP2, TP53INP2, TPD52, TRAF1, TRAF3, TRAF3IP2, TREM1, TREML2, TREML4, TRIB1, TRIM14, TRIM21, TRIM25, TRIM31, TRIM36, TRIM47, TRIM56, TRIM69, TRIML2, TRIP10, TSLP, TSPAN7, TTC7B, TTLL4, TXN, TXNRD1, TYMP, UBD, UBE2D1, UBE2E1, UBE2E2, UBE2L6, UBE2Z, UGCG, UGP2, UNC13A, UPB1, UPP1, USP12, USP15, USP18, USP43, UST, UXS1, VASP, VCAM1, VDR, VEGFC, VNN1, VPS37C, VRK2, VXN, WARS1, WNT5A, WT1, WTAP, WWC1, XAF1, XIAP, XIRP1, YRDC, ZBTB10, ZBTB17, ZBTB43, ZC3H11D, ZC3H12A, ZC3H12C, ZC3HAV1, ZCCHC2, ZFHX2, ZHX2, ZMIZ2, ZNF267, ZNF469, ZNF697, ZNF804A, ZNFX1, ZNG1A, ZNG1B, ZNRF2, ZP3, ZSWIM4, ZUP1

Column: JEM_20180649_TableS1.xlsx-shared_LPS_induced_genes-Unnamed_7
Caption: in WT Mφs, and these remained unchanged in IL-10RB−/− Mφs (Fig. 4 B and **Table S3**)  Click here for additional data file
Genes (1037): A4GALT, ABCA10, ABCA6, ABCC1, ABI1, ABL2, ABTB2, ACHE, ACOD1, ACSL1, ACSL4, ACSL5, ACTR3, ACVR2A, ADA, ADAM11, ADAM17, ADAMTS14, ADAMTS9, ADAP1, ADAR, ADGRB1, ADGRE2, ADGRE3, ADM, ADORA2A, ADPRH, ADPRS, AFAP1L2, AFDN, AGAP6, AHR, AICDA, AIFM2, AK4, AKIRIN2, ALAS1, ALCAM, ALPK2, AMER2, AMIGO2, AMPD3, ANGPTL4, ANGPTL7, ANKRD22, ANKRD33B, ANO9, ANPEP, ANXA5, AP5B1, APOBEC3A, APOL2, APOL3, APOL6, AQP9, ARAP2, ARFGAP3, ARG2, ARHGAP20, ARHGAP31, ARL5B, ARL8B, ARRDC3, ASTL, ATF3, ATF5, ATP13A3, ATP2B1, ATP2C1, AZIN1, B3GALT2, B4GALT1, B4GALT5, BACH1, BATF2, BAZ1A, BCL2, BCL2A1, BCL2L14, BCL3, BCL6, BDKRB1, BHLHE40, BHLHE41, BID, BIRC2, BIRC3, BLZF1, BMAL2, BMP2, BMP6, BNIP3, BPGM, BSPRY, BTG1, BTG2, BTG3, BTN2A1, BTN2A2, C11orf96, C16orf46, C17orf67, C1QTNF1, C1orf122, C1orf21, C22orf42, C2CD4D, C6orf58, C9orf72, CA2, CALM1, CAMK2A, CARMIL3, CASP1, CASP4, CASP5, CASP7, CASZ1, CCDC85A, CCL1, CCL19, CCL2, CCL20, CCL23, CCL24, CCL3, CCL3L3, CCL4, CCL4L1, CCL5, CCL7, CCL8, CCM2L, CCNA1, CCNJ, CCNL1, CCR5, CCR7, CCRL2, CD274, CD34, CD38, CD40, CD44, CD48, CD55, CD58, CD69, CD70, CD80, CD82, CD83, CDC42EP2, CDC42SE1, CDC42SE2, CDCA4, CEBPB, CEP135, CFAP161, CFAP46, CFAP91, CFLAR, CFP, CFTR, CGAS, CH25H, CHI3L2, CHMP4B, CHST15, CHST2, CHST7, CISH, CITED4, CKB, CLDN1, CLDN16, CLEC17A, CLEC2D, CLEC4D, CLEC4E, CLEC5A, CLEC6A, CMPK2, CMTM6, COL2A1, COX17, COXFA4L3, CPAMD8, CPEB2, CPEB4, CPM, CRACD, CRIM1, CRLF2, CRTC2, CSF1, CSF2RA, CSRNP1, CSTB, CX3CL1, CXCL1, CXCL10, CXCL11, CXCL16, CXCL2, CXCL3, CXCL5, CXCL6, CXCL8, CXCL9, CXCR5, CYB5R2, CYLD, CYP19A1, CYP27A1, CYP27B1, CYP3A5, CYP3A7, DAPP1, DAZL, DCLK3, DCP1A, DCUN1D3, DDIT4, DDX21, DDX3Y, DDX59, DDX60, DDX60L, DEFB4A, DENND5A, DESI1, DGAT2, DGKH, DHX58, DLD, DNAAF1, DNAJA1, DNAJA4, DNAJB5, DNAJB6, DNAJB9, DNER, DOCK4, DOT1L, DRAM1, DRD4, DSE, DTX2, DTX3L, DTX4, DUSP1, DUSP2, DUSP5, DUSP6, DUSP8, EAF1, EBI3, EDEM1, EDN1, EFNA1, EGLN3, EHD1, EIF1B, EIF2AK2, EIF5, ELK1, ELOA, ELOVL7, EMP3, EPB41L3, EPOP, EPSTI1, ERC2, EREG, ERN1, ESM1, ETS1, ETS2, ETV3, ETV3L, ETV7, EXOC3L1, EXOC3L4, EYA3, EZH2, FABP5, FAM186B, FAM241A, FBRS, FBXO6, FCAR, FDCSP, FDX1, FERMT3, FEZ1, FFAR2, FFAR3, FGF2, FGR, FICD, FJX1, FLT1, FMNL3, FNDC3B, FOSL2, FOXF1, FOXN2, FPR1, FPR2, FRMD7, FSD1L, FTH1, FUT4, G0S2, GADD45G, GALNT4, GBE1, GBP1, GBP2, GBP4, GCH1, GCKR, GFPT2, GJB2, GJB3, GK, GMPR, GNA12, GNG2, GP1BA, GPD2, GPR132, GPR137B, GPR141, GPR157, GPR158, GPR18, GPR31, GPR37L1, GPR42, GPR68, GPR84, GRAMD1A, GRAMD2B, GRB14, GRINA, GSAP, GSDME, GTF2B, GTPBP2, GUCY1A2, HAS1, HAS3, HBEGF, HCAR2, HCAR3, HCK, HDAC9, HDGF, HDX, HELZ2, HERC5, HERC6, HES4, HESX1, HEY1, HGD, HHLA2, HIC1, HIPK2, HIVEP1, HIVEP2, HIVEP3, HK2, HLA-DQA2, HLA-DRA, HLA-F, HLX, HMSD, HPN, HS3ST3B1, HSD11B1, HSH2D, HUNK, ICAM1, ICAM4, ICOSLG, IDO1, IDO2, IER3, IER5, IFI27, IFI35, IFI44, IFI44L, IFI6, IFIH1, IFIT1, IFIT2, IFIT3, IFIT5, IFNAR2, IFNB1, IFNGR2, IFNLR1, IGSF6, IGSF8, IKBKE, IKZF1, IL10, IL10RA, IL12B, IL12RB2, IL15, IL15RA, IL17C, IL18R1, IL19, IL1A, IL1B, IL1R2, IL1RAP, IL1RN, IL24, IL27, IL2RA, IL2RG, IL32, IL33, IL34, IL36G, IL36RN, IL3RA, IL4I1, IL6, IL7, IL7R, INAVA, INSIG1, INSIG2, IRAK2, IRAK3, IRF1, IRF6, IRF7, IRF9, IRGQ, ISG15, ISG20, ITGA1, ITGA2, ITGB3, ITGB8, IVNS1ABP, JAG1, JAKMIP2, JUNB, KANK1, KBTBD8, KCNA3, KCNE5, KCNJ10, KCNJ15, KCNJ2, KCNN3, KCNQ3, KCNQ4, KCNRG, KDM6B, KDM7A, KIAA0040, KLF6, KLF9, KLHL5, KMO, KREMEN2, KYNU, L3MBTL4, LACC1, LAD1, LAMB3, LAMC2, LAMP3, LAP3, LCP1, LDLRAD3, LFNG, LGALS3, LIF, LIG4, LILRA5, LILRB1, LILRB2, LILRB4, LIPG, LITAF, LONRF1, LPAR1, LPL, LPXN, LRFN5, LRIG1, LRP12, LSMEM1, LSS, LTA, LTB, LYN, LYRM4, MACC1, MAFB, MAFF, MAFG, MAFK, MAML2, MAMLD1, MANEAL, MAOA, MAP1LC3A, MAP2K1, MAP2K3, MAP3K5, MAP3K8, MAP7, MAPK10, MARCKS, MAS1, MATK, MB21D2, MCL1, MCOLN2, MCOLN3, MCTP1, MED13, MEFV, MEGF9, MEI1, METRNL, METTL1, MFSD2A, MGAM, MGLL, MLLT6, MMP1, MMP10, MMP12, MMP13, MMP14, MMP19, MMP7, MMP8, MPHOSPH6, MREG, MRGPRX3, MRPS24, MSANTD3, MSC, MT2A, MTF1, MTHFD2L, MTRR, MX1, MX2, MXD1, MYBPC3, MYBPH, MYD88, MYO10, MYO1B, MYO1E, MYO1G, N4BP1, N4BP3, NAB1, NABP1, NAMPT, NAV3, NBEAL2, NBN, NBPF19, NCCRP1, NCF1, NCF2, NCOA7, NCR3LG1, NDP, NDUFV2, NEDD4L, NEDD9, NEU4, NEURL3, NFAT5, NFE2L2, NFE2L3, NFKB1, NFKB2, NFKBIA, NFKBIB, NFKBID, NFKBIE, NFKBIZ, NIBAN1, NIM1K, NIPAL4, NKX3-1, NLRP3, NMI, NMNAT3, NOCT, NPAS2, NR1H3, NR3C1, NR4A3, NRCAM, NRIP3, NSMAF, NTN1, NUAK2, NUMB, NUP58, NWD2, NXF1, OAS1, OAS2, OAS3, OASL, OCSTAMP, OGFR, OGFRL1, OLIG1, OLIG2, OLR1, OPN3, OPTN, ORAI1, ORMDL2, OSBPL8, OSGIN1, OSGIN2, OTUD1, OTUD4, P2RX4, P2RX7, P3H2, PAG1, PALM2AKAP2, PANX1, PARP10, PARP12, PARP14, PARP9, PARVB, PAX5, PBX4, PCGF5, PCSK6, PDE10A, PDE4B, PDE4DIP, PDGFA, PDGFB, PDGFRL, PDSS1, PEA15, PELI1, PENK, PF4, PFKFB3, PGLYRP2, PHACTR2, PHF11, PHLDA1, PI4K2B, PID1, PIGR, PIK3AP1, PIK3R5, PIM1, PIM2, PIM3, PIR, PKD1L1, PLA1A, PLA2G4A, PLA2G4E, PLA2G7, PLAGL2, PLAUR, PLCL1, PLEK, PLEKHM3, PLK3, PLLP, PLSCR1, PMAIP1, PML, PNP, PNPLA1, PNPT1, PNRC1, POPDC2, POU2F2, PPARD, PPBP, PPIF, PPP1R15A, PPP3CC, PPP4R2, PPP4R4, PRDM1, PRDM8, PRELID3B, PRKCH, PRLR, PSEN1, PSMA3, PSMA6, PSME2, PSTPIP2, PTAFR, PTGER2, PTGER4, PTGES, PTGIR, PTGS2, PTPN1, PTPN12, PTPN7, PTPRC, PTPRE, PTPRJ, PTPRK, PTX3, QPCT, QTMAN, RAB33A, RAB39A, RAB5A, RAB8B, RAC2, RALGAPA2, RAP1B, RAP2C, RAPGEF2, RARRES1, RASGEF1B, RASGRP1, RASL11A, RASSF5, RBM47, RDX, REL, RELA, RELB, RETREG1, RFFL, RFLNA, RFTN1, RGL1, RGS16, RHBDF2, RHCG, RHOF, RHOQ, RIGI, RILPL2, RIPK2, RIT1, RND1, RND3, RNF144B, RNF145, RNF19B, RNF207, RNF24, RORA, ROS1, RP2, RPA4, RPGR, RRAD, RSAD2, RSPO3, RTN4RL2, RTP4, RUMY1, RUNX1, RXFP1, S100A12, S100A3, S100A9, S1PR3, SAMD14, SAMD8, SAMD9, SAMD9L, SAMSN1, SAMTOR, SASH1, SAV1, SCARF1, SCN1B, SDC4, SDCBP, SEC22B, SELE, SELENOK, SELENOS, SERPINA1, SERPINA9, SERPINB2, SERPINB8, SERPINB9, SERPIND1, SGPP2, SGSM1, SGTB, SH3BP5, SHFL, SHISAL1, SIK3, SINHCAF, SKIL, SLAMF1, SLAMF7, SLC11A2, SLC16A3, SLC16A6, SLC18A2, SLC19A2, SLC1A2, SLC1A3, SLC22A1, SLC22A2, SLC25A13, SLC25A28, SLC25A33, SLC25A37, SLC28A3, SLC2A6, SLC35F5, SLC35G1, SLC39A14, SLC39A8, SLC41A2, SLC43A2, SLC43A3, SLC7A11, SLC7A2, SLC7A7, SLC8A3, SLC9A8, SLCO3A1, SLCO4A1, SLCO5A1, SLFN5, SNX10, SNX9, SOCS1, SOCS3, SOD2, SOX17, SOX2, SOX7, SP100, SPAG1, SPAG9, SPATC1, SPI1, SPRED2, SPSB1, SQOR, SRC, SRGN, SRXN1, SSTR2, ST3GAL2, STAP2, STARD4, STAT1, STAT2, STAT4, STAT5A, STC1, STEAP1B, STEAP4, STK17A, STK26, STK40, STX11, SUSD6, SYN1, SYNGR3, TAF13, TAF4B, TAGAP, TALDO1, TANK, TAOK3, TAP1, TAP2, TAPBP, TBC1D30, TBC1D8, TBC1D9, TBK1, TBX20, TBX3, TCAF2, TCF4, TCIM, TDRD7, TET2, TFEC, TFPI2, TGFA, TGM1, THBS1, TICAM1, TIFA, TIFAB, TIMM23B, TLE1, TLNRD1, TLR2, TM4SF1, TMED7-TICAM2, TMEM106A, TMEM138, TMEM171, TMEM217, TMEM52B, TMOD1, TNF, TNFAIP2, TNFAIP3, TNFAIP6, TNFAIP8, TNFRSF10A, TNFRSF18, TNFRSF4, TNFRSF9, TNFSF10, TNFSF13B, TNFSF15, TNFSF18, TNFSF9, TNIK, TNIP1, TNIP2, TNIP3, TNS4, TOR1B, TP53BP2, TP53INP2, TPD52, TRAF1, TRAF3, TRAF3IP2, TREM1, TREML2, TREML4, TRIB1, TRIM14, TRIM21, TRIM25, TRIM31, TRIM36, TRIM47, TRIM56, TRIM69, TRIML2, TRIP10, TSLP, TSPAN7, TTC7B, TTLL4, TXN, TXNRD1, TYMP, UBD, UBE2D1, UBE2E1, UBE2E2, UBE2L6, UBE2Z, UGCG, UGP2, UNC13A, UPB1, UPP1, USP12, USP15, USP18, USP43, UST, UXS1, VASP, VCAM1, VDR, VEGFC, VNN1, VPS37C, VRK2, VXN, WARS1, WNT5A, WT1, WTAP, WWC1, XAF1, XIAP, XIRP1, YRDC, ZBTB10, ZBTB17, ZBTB43, ZC3H11D, ZC3H12A, ZC3H12C, ZC3HAV1, ZCCHC2, ZFHX2, ZHX2, ZMIZ2, ZNF267, ZNF469, ZNF697, ZNF804A, ZNFX1, ZNG1A, ZNG1B, ZNRF2, ZP3, ZSWIM4, ZUP1

Column: JEM_20180649_TableS1.xlsx-shared_LPS_downregulated_genes-Unnamed_6
Caption: in WT Mφs, and these remained unchanged in IL-10RB−/− Mφs (Fig. 4 B and **Table S3**)  Click here for additional data file
Genes (934): ABCA7, ABCC5, ABCC6, ABHD10, ABHD12, ABHD15, ABHD2, ABHD8, ABI3, ABI3BP, ACACB, ACADS, ACBD4, ACCS, ACER2, ACP3, ACSF2, ACSS1, ACSS3, ACTMAP, ADAMTS10, ADAMTS15, ADAMTS17, ADAP2, ADCY4, ADCY7, ADGB, ADGRD1, ADGRG5, ADHFE1, ADRB2, AGAP2, AIFM3, AKNA, ALAD, ALDH3A2, ALDH3B1, ALOX5, ALX4, AMACR, AMDHD1, AMDHD2, AMT, AMY2B, ANKAR, ANKH, ANKRD23, ANKRD34A, ANKRD35, ANKRD44, ANKRD9, ANKS1A, ANXA2R, AP1B1, AP2A2, APBA1, APBB1IP, APCDD1, APOBEC3C, APOBEC3D, APPL2, ARHGAP15, ARHGAP18, ARHGAP19, ARHGAP26, ARHGAP4, ARHGAP45, ARHGAP6, ARHGAP9, ARHGEF37, ARHGEF6, ARL4C, ARMC2, ARPIN, ARRB1, ASB13, ASCL4, ASPNAT, ASPRV1, ASRGL1, ATG16L2, ATG4C, ATM, ATOH8, ATOSA, ATP6V0D2, ATP7A, ATP8A1, ATP8B3, AVPI1, AVPR2, B4GAT1, BAIAP2, BCAS3, BCL2L11, BDH1, BLNK, BLVRB, BMF, BMP2K, BMP4, BOLA1, BRI3BP, BSCL2, C12orf76, C14orf93, C15orf62, C16orf54, C16orf86, C16orf89, C16orf96, C19orf38, C19orf84, C1orf56, C20orf96, C2CD5, C5, C5AR2, CABLES1, CACFD1, CACNB4, CALCOCO1, CALCR, CALHM2, CAMK1, CAND2, CAPS, CARD9, CARF, CASP10, CASS4, CASTOR1, CAT, CBX4, CBX7, CBX8, CCDC121, CCDC134, CCDC152, CCDC170, CCDC28A, CCDC88B, CCN5, CCNB3, CCNG2, CCR3, CCS, CCSAP, CD101, CD163L1, CD180, CD1D, CD200R1, CD244, CD248, CD300A, CD300LF, CD302, CD33, CD36, CD7, CD84, CDH26, CDKN1C, CDKN2C, CEACAM21, CEACAM4, CEBPA, CEBPE, CELF2, CENPP, CEP162, CEP68, CERS4, CFAP44, CHKA, CHST13, CIITA, CIROZ, CITED2, CKLF, CLEC2B, CLEC3B, CLMN, CLTCL1, CMTM1, CMTM7, CNNM2, CNNM3, CNRIP1, COL23A1, COLEC12, COLGALT2, COQ8A, CORO1A, CPEB1, CPNE8, CRACDL, CRACR2B, CREB3L4, CRHBP, CRYL1, CSF1R, CSRNP3, CTDSP2, CTSC, CTTNBP2, CX3CR1, CXCR2, CXXC4, CYB5R5, CYP4V2, CYSLTR1, DAB2, DBP, DCHS1, DDB2, DDIT4L, DDN, DEF6, DENND11, DENND1C, DENND2A, DEPTOR, DGLUCY, DHRS3, DIP2A, DISC1, DISP1, DLEC1, DNAAF11, DNASE2, DOCK11, DOCK2, DOK2, DPEP2, DRAM2, DRC10, DRC7, DTNB, DTWD2, DYRK4, ECH1, EDA, EEPD1, EFCAB12, EFCAB7, EHHADH, EHMT2, ELMO1, ENG, ENTPD1, EPHB3, EPOR, EPS8, ETV1, EYA2, F13A1, F2RL3, FAAP24, FAM117B, FAM13A, FAM13C, FAM174B, FAM177B, FAM20A, FAM217B, FAM53B, FAM78A, FAXDC2, FBXO16, FBXO24, FCGR1A, FCRLB, FES, FFAR4, FGD3, FGD5, FGFBP3, FGL1, FHAD1, FIG4, FIRRM, FLI1, FMO4, FMO5, FN3K, FOXL2, FOXL2NB, FOXO4, FOXRED2, FRAT1, FRAT2, FRMD4B, FRRS1, FSTL4, FUT6, FUZ, FYB1, FZD2, G6PC1, GAB1, GAB3, GAL3ST4, GALM, GALNT15, GALT, GASK1A, GCHFR, GCNT1, GCSAM, GDF5, GDPD1, GDPD3, GFRA2, GGA2, GHDC, GIMAP1, GIMAP2, GIMAP4, GIMAP6, GIMAP7, GLCCI1, GLUL, GNG7, GNGT2, GNPDA1, GPBAR1, GPER1, GPR150, GPR155, GPR162, GPR171, GPR20, GPR34, GRAMD4, GRAP, GREB1, GRIN3A, GRK2, GSDMA, GVQW3, H1-0, HACD4, HADH, HAL, HAND2, HAUS4, HDAC5, HDDC3, HENMT1, HFE, HGF, HHEX, HLA-DMB, HMOX1, HOXB4, HOXB6, HOXB7, HPGDS, HRH2, HS3ST1, HSBP1L1, HSD17B11, HSDL2, HSF4, HSPBAP1, HVCN1, ICA1, IDH1, IER5L, IFFO1, IFT172, IFT70B, IGF1, IGFLR1, IGSF21, IL16, IL17RC, IL21R, IMPA2, INHBB, INKA1, INKA2, INMT, INPP4A, INPP5D, INSR, IQCC, IQCE, IQSEC1, IRAG1, IRAG2, IRX3, ITGA4, ITGA9, ITGAM, ITPKB, ITPRIPL1, ITSN1, JAML, KANK2, KATNAL2, KBTBD3, KBTBD7, KCNAB1, KCNAB2, KCNIP2, KCNJ5, KCNMB4, KCNN1, KCNQ1, KCTD12, KHK, KIAA0513, KIF26A, KIZ, KL, KLF1, KLHDC8B, KLHL24, KLHL6, KLRC4, KLRG1, KLRK1, KMT5C, L3MBTL1, LBHD1, LDLRAD4, LGALS12, LGI2, LGR4, LIAS, LILRB5, LINGO3, LIPT1, LMNTD2, LMO2, LMO3, LMOD1, LMTK1, LMTK3, LOXL3, LPAR5, LPAR6, LRFN1, LRP5, LRRC28, LRRC39, LRRC4, LRRC45, LY6G5C, LYL1, LYRM9, M1AP, MAB21L1, MAF, MAML3, MAMSTR, MAN1C1, MAP3K1, MAP3K12, MAPK3, MAPRE2, MARCHF1, MARCHF8, MAST3, MBNL3, MBOAT1, MBP, MEF2C, MERTK, METTL27, MFNG, MGAT4A, MGME1, MIDEAS, MIF4GD, MINDY1, MIS18BP1, MISP3, MKS1, MMRN2, MNS1, MPP1, MPPE1, MPPED2, MRC1, MRGPRF, MRNIP, MRO, MROH6, MROH8, MS4A4A, MS4A4E, MS4A6A, MSH5, MST1, MTHFR, MTUS1, MVB12B, MXI1, MYCL, MYH7B, MYO15A, MYO18A, MYO1A, MYO1F, MYO7A, MYOM1, NAIP, NAPRT, NAPSA, NATD1, NBPF1, NCF4, NCKAP1L, NDRG2, NDRG3, NEB, NECAB2, NEIL1, NFAM1, NFATC2, NFIA, NHLRC3, NHLRC4, NHS, NICN1, NINJ2, NIPSNAP3B, NISCH, NLRP1, NLRP6, NLRX1, NMRK1, NOD1, NOS1AP, NOTCH1, NOXA1, NPL, NR1D1, NR2F2, NR3C2, NRN1, NRROS, NUDT16, NUDT6, OCEL1, OLFML2B, OPRL1, ORAI3, OSBPL7, OSGEPL1, OSR2, OTULINL, OXER1, P2RX1, P2RY12, P2RY13, P2RY8, PADI2, PAIP2B, PALD1, PAN2, PANK1, PAQR4, PAQR7, PARD6A, PARVG, PASK, PAX3, PBX1, PCDH12, PCDH18, PCED1B, PCSK4, PCSK9, PDCD4, PDE2A, PDE6B, PDGFRB, PDIK1L, PDK2, PDK3, PDK4, PEAK3, PECAM1, PECR, PELI2, PER3, PEX11A, PEX11G, PFKFB2, PGBD5, PGPEP1, PHF7, PIK3C2B, PIK3IP1, PIPOX, PITPNC1, PKD1L3, PKDCC, PLA2G15, PLB1, PLCB2, PLCD1, PLCXD1, PLEKHA6, PLEKHG5, PLEKHH3, PLXDC2, PLXNC1, PLXND1, PMFBP1, PMP22, PNMA8B, PNPLA7, POFUT3, PPARGC1B, PPM1L, PPM1M, PPOX, PPP1R12B, PPP1R3E, PRAM1, PRELID3A, PRICKLE1, PRIM1, PRKCA, PRKG2, PROCA1, PRRG4, PRRT1, PRSS36, PRX, PSIP1, PSTPIP1, PTCH1, PTCH2, PTGR3, PTGS1, PTPN18, PTPRCAP, PXMP4, PYCARD, PYGL, PYHIN1, RAB37, RAB3A, RAB3IL1, RAB42, RAD51AP1, RAP1GAP2, RAP2B, RASAL1, RASGEF1C, RASGRP2, RASGRP4, RCBTB2, RCN3, RCOR2, REEP1, REEP4, RENBP, REPS2, RGS10, RGS12, RGS14, RGS18, RGS19, RGS2, RGS8, RHOBTB1, RHOBTB2, RHPN1, RIMBP3, RIMS3, RMDN2, RNF112, RNF125, RNF135, RNF166, RNF208, ROR2, RPGRIP1, RPP25, RPS6KA5, RREB1, RTL5, RUNDC3A, RUNX1T1, RUNX3, RYR1, S100Z, S1PR1, SAMD11, SATB1, SCAMP5, SCARB1, SCIMP, SCN4B, SCRN2, SCRT2, SDS, SECTM1, SELENOP, SELPLG, SEPTIN3, SERPINF2, SESN1, SESN3, SETDB2, SFMBT2, SFXN2, SGMS1, SH2B2, SH2D3C, SH3BGR, SH3PXD2A, SH3TC1, SHE, SHMT1, SHPK, SHROOM1, SIDT1, SIDT2, SIGIRR, SIGLEC11, SIGLEC8, SIRPB2, SIRT3, SIT1, SKIDA1, SKOR1, SLA, SLA2, SLAMF6, SLC12A9, SLC15A2, SLC16A14, SLC16A5, SLC18B1, SLC23A2, SLC24A1, SLC24A4, SLC25A35, SLC26A8, SLC27A1, SLC28A1, SLC29A1, SLC29A3, SLC2A9, SLC36A1, SLC37A2, SLC37A4, SLC38A3, SLC38A4, SLC40A1, SLC43A1, SLC45A4, SLC46A1, SLC46A3, SLC48A1, SLC49A4, SLC4A11, SLC68A1, SLC6A12, SLC7A8, SLC9A9, SLCO2B1, SLFN13, SMARCA2, SMIM1, SMTNL2, SMYD4, SNAI3, SNX18, SNX21, SNX29, SORBS3, SORL1, SOWAHD, SOX12, SPAG8, SPATA25, SPATA7, SPIRE2, SPTLC3, SRGAP3, SSBP2, ST3GAL5, STAB1, STAC3, STAG3, STARD9, STK32B, STOM, STON2, STX10, STX1B, STYXL2, SUOX, SUSD3, SV2B, SYCP2, SYK, SYTL3, TAL1, TANGO2, TBC1D10C, TBC1D14, TBC1D4, TBX6, TCP11L2, TDRD10, TEF, TESC, TESK2, TET1, TFCP2L1, TGFBR2, TGFBR3L, THAP10, THAP8, THEM6, THRA, THYN1, TK2, TLR5, TLR7, TM6SF1, TMC6, TMC7, TMC8, TMEM100, TMEM107, TMEM119, TMEM121B, TMEM143, TMEM144, TMEM169, TMEM266, TMEM273, TMEM37, TMEM53, TMEM71, TMEM80, TMEM86A, TMEM91, TMEM94, TMIGD3, TMT1A, TNFRSF11A, TNFRSF25, TNFSF12, TNFSF13, TOX2, TP53INP1, TPCN1, TPK1, TPST2, TRDN, TREML1, TRERF1, TRIL, TRIM45, TRIM50, TRIM63, TRIM73, TSC22D3, TSGA10, TSHZ1, TSSK6, TTC21A, TTC7A, TTYH2, TXK, TXNIP, TYSND1, UAP1L1, UNC5CL, UNC80, USP51, UTRN, VASH1, VMAC, VSIR, VWA5A, VWF, WAS, WDFY2, WDR91, WWP1, YPEL1, YPEL3, YPEL4, ZBED3, ZBTB14, ZBTB4, ZC3H12D, ZCCHC24, ZFHX3, ZFHX4, ZFP14, ZFP36L2, ZFY, ZIC1, ZKSCAN4, ZMAT1, ZMYM3, ZMYND12, ZNF10, ZNF214, ZNF30, ZNF345, ZNF362, ZNF385A, ZNF395, ZNF396, ZNF467, ZNF554, ZNF577, ZNF589, ZNF616, ZNF652, ZNF671, ZNF703, ZNF704, ZNF792, ZNF821, ZNF836, ZNF846, ZSCAN31
